Paper: PMC6695810
Gene lists read by software from the paper's tables and supplementary files (Rummagene). Names were converted to human gene symbols, whatever the organism studied; row order is not kept.

Column: ijms-20-03800.nxml--Target
Caption: Ecdysterone and Paeonol as being representative. As we can see from the details in **Table 2**  Binding energy of Ecdysterone and Paeonol between four representative receptorsPRSS1F2GSK3BIDO1PlectinERN1PARP1PTPN22
Genes (7): ERN1, PRSS1, PTPN22, PARP1, F2, IDO1, GSK3B
